Source: Rummagene, which extracts columns of genes from supplementary tables. Genes are given as human symbols even where the study used another organism, and not in the table's order.

Genes (37): ALDH1A1, ANGPTL4, ANKRD34B, B4GALNT2, C5orf46, CLSPN, CP, DDIT4, DHCR7, DTL, DTX4, ENTPD3, FAM111B, G0S2, HMGCS1, HSD17B14, IL18, LRAT, MKI67, NCKAP5, PCLAF, PHGDH, PLIN2, POU5F1, PTGS1, RCAN2, RSPO3, SCG2, SCNN1A, SLC7A11, SLC7A5, SLITRK4, SYTL3, TENT5C, TGFBI, TSPAN12, VEGFA
Column: PHY2-12-e15932.nxml-TABLE_2-Gene

Paper: PMC10837055
